Gene lists read by software from the paper's tables and supplementary files (Rummagene). Names were converted to human gene symbols, whatever the organism studied; row order is not kept.

Genes (5): CCL17, CXCL10, CCL11, CXCL9, CCL19
Column: BMRI2014-486386.nxml--Chemokines
Caption: CCL2/MCP-1CCL4/MIP-1βCCL11CCL17CCL19CXCL9CXCL10

Paper: PMC4226181
